Paper: PMC7337498
Gene lists read by software from the paper's tables and supplementary files (Rummagene). Names were converted to human gene symbols, whatever the organism studied; row order is not kept.

Column: JCB_201908132_TableS1.xlsx-Summary-Unnamed_0
Caption: E. Statistical analyses were performed to define high-confidence proximal interactors (Fig. 2 A and **Table S1**)  contains the BioID-MS data  Click here for additional data file
Genes (16): TJP1, MAP7D3, DAPK3, HSPA1B, PPP1CA, CEP170, MRE11, MYH9, PCM1, LIMA1, CCT3, TUBA1C, EFHD1, LUZP1, SORBS1, TP53BP2

Column: JCB_201908132_TableS1.xlsx-High_conf_int_list-Gene_name
Caption: E. Statistical analyses were performed to define high-confidence proximal interactors (Fig. 2 A and **Table S1**)  contains the BioID-MS data  Click here for additional data file
Genes (20): FLNA, SORBS1, TUBA1C, EFHD1, TP53BP2, TJP1, CCT3, HSPA1B, LUZP1, FLNB, MYL6, MYH9, DAPK3, PCM1, MYL12B, MAP7D3, CEP170, PPP1CA, MRE11, LIMA1

Column: JCB_201908132_TableS1.xlsx-Raw_data-Gene_name
Caption: E. Statistical analyses were performed to define high-confidence proximal interactors (Fig. 2 A and **Table S1**)  contains the BioID-MS data  Click here for additional data file
Genes (225): RPS27, RPLP0, PSMD6, MAPRE2, EFHD1, DBN1, WIPI2, AHNAK, CCT3, RPS23, RPS10-NUDT3, PRDX1, AFDN, DBNL, PHB2, FLNA, ATP5F1A, HACD3, EPB41L3, MAP1B, NONO, RANBP3, EEF2, CSDE1, ALDH18A1, DPYSL5, HSPD1, RPLP2, FLNB, TUBB, TCP1, RUVBL1, CHMP5, KRT18, CALD1, DDX17, PAICS, EIF4G1, COPG2, TJP1, HNRNPA2B1, CCDC138, PRDX2, TP53BP2, CORO1B, PCBP1, MYL12B, CCT7, TPR, LYPLA2, LIMA1, NAP1L1, PRUNE1, RPS4X, PDCD5, EIF4A1, RANBP1, RPS7, SKA3, H1-2, HNRNPK, RPL10A, H2AC1, LUZP1, CAND1, ATP5F1B, H2AC19, CEP170, PDAP1, PRKDC, CNN3, LMO7, KXD1, MYH10, ABCF1, H2AC21, STMN1, FASN, GCN1, SLC25A31, VIM, MCCC2, TIPRL, H3C7, CTTN, TUFM, YWHAE, RPL18A, HLCS, RPS9, DVL2, DAPK3, TAGLN2, SFPQ, DPYSL4, SORBS1, EIF4B, CLINT1, EFHD2, TPGS1, USP15, TUBA1C, CD2AP, CKAP2, HSP90AB1, WARS1, RPL4, H2AC8, VCL, EIF5, C1QBP, EPB41, ANXA2, CSTPP1, DHX9, UBAP2L, HSPA1B, CRK, ERC1, FBL, RPL27A, SVIL, RPS2, MRE11, KHDRBS1, H1-4, RPL6, CKAP5, CCT2, RPL31, CCT8, RPS20, PC, SET, CCT4, POTEE, HSPA9, H2BC5, RPL28, CRKL, RANGAP1, HNRNPC, CAPZA1, MRTFB, IGF2BP1, RPL7A, RPL15, SERBP1, CCDC66, ENO1, ACTN4, PCCB, LARP1, NEBL, DVL3, RSL1D1, H4C11, CCT5, HSP90AA1, GART, HSPA8, RPL13, ACACB, MYH9, HNRNPH1, KPNB1, DPYSL2, MYL6, SLC25A5, PCBP2, RPL9, MAP7D3, ACOT1, RPL3, SH3GL1, CORO1C, RPS8, RUVBL2, PDLIM5, TUBB2B, CAPZB, RPS3, ARFGAP1, COPB1, TBCB, EZR, PPP2R1A, PPP1R12A, ACACA, RPS6, DDX3X, PCCA, RAN, RPL11, RPS18, PPP1CA, NPM1, PCM1, RPS16, DDX21, RPL24, RPS15, TUBB4B, SYNCRIP, STAT3, TUBB4A, VDAC2, STRAP, IFIT5, EEF1A1, ACTG1, HNRNPU, HSPA5, NUDC, MAP4, HNRNPM, RPS24, RPL19, SLC25A1, PDLIM1, MCCC1, HNRNPA1, CCT6A, TOMM22, ECD
